Paper: PMC7703872
Source: Rummagene, which extracts columns of genes from supplementary tables. Genes are given as human symbols even where the study used another organism, and not in the table's order.

Column: NIHMS1647646-supplement-3.xlsx-RNAseq_vs_Proteome-PAR_Proteome_RNAseq
Caption: to growth and development, including cell cycle, cell division, and other fundamental cellular processes (**Table S3**)
Genes (23): ALB, AMY2A, AMY2B, CST1, CST2, CST4, CSTB, KRT1, KRT10, KRT13, KRT14, KRT15, KRT16, KRT17, KRT19, KRT2, KRT28, KRT4, KRT6B, KRT77, KRT82, KRT9, PIP

Column: NIHMS1647646-supplement-3.xlsx-RNAseq_vs_Proteome-Unnamed_8
Caption: to growth and development, including cell cycle, cell division, and other fundamental cellular processes (**Table S3**)
Genes (23): ACTG1, AHNAK, B2M, CCL28, CTSB, DMBT1, EEF1G, EEF2, FLNA, FURIN, GSN, H6PD, HSP90AB1, LPO, MCFD2, MYH9, P4HB, PSAP, PTPRF, SFRP1, SLPI, SORL1, THBS1

Column: NIHMS1647646-supplement-3.xlsx-RNAseq_vs_Proteome-Unnamed_15
Caption: to growth and development, including cell cycle, cell division, and other fundamental cellular processes (**Table S3**)
Genes (23): ACTG1, ALB, AMY2A, AMY2B, ANXA1, CSTB, HBB, KRT1, KRT10, KRT13, KRT14, KRT15, KRT16, KRT17, KRT2, KRT4, KRT5, KRT6B, KRT9, PRB3, S100A8, S100A9, SPRR3

Column: NIHMS1647646-supplement-3.xlsx-RNAseq_vs_Proteome-Unnamed_22
Caption: to growth and development, including cell cycle, cell division, and other fundamental cellular processes (**Table S3**)
Genes (24): AHNAK, B2M, CCL28, CRISP3, DMBT1, EEF1G, EEF2, FLNA, FURIN, H6PD, IL6ST, IQGAP1, KLK1, LTF, MUC5B, MUC7, MYH9, NUCB2, P4HB, PAM, PSAP, PTPRF, SFRP1, SLPI

Column: NIHMS1647646-supplement-3.xlsx-RNAseq_vs_Proteome-Unnamed_29
Caption: to growth and development, including cell cycle, cell division, and other fundamental cellular processes (**Table S3**)
Genes (35): ALB, AMY1A, AMY2A, AMY2B, ANXA1, BPIFA2, CA6, CST1, CST2, CST3, CST4, CST5, CSTB, HBB, HTN1, HTN3, KRT1, KRT10, KRT13, KRT14, KRT15, KRT16, KRT17, KRT2, KRT4, KRT5, KRT6B, KRT9, LPO, PRB3, PRH1, S100A8, S100A9, SMR3B, SPRR3

Column: NIHMS1647646-supplement-3.xlsx-RNAseq_vs_Proteome-Unnamed_36
Caption: to growth and development, including cell cycle, cell division, and other fundamental cellular processes (**Table S3**)
Genes (36): AHNAK, ANXA2, B2M, BPIFB2, CALR, CCL28, CLTC, CRISP3, CTSB, DMBT1, EEF1G, EEF2, FAM3D, FCGBP, FLNA, GSN, HSP90AB1, HSP90B1, HSPA8, IL6ST, IQGAP1, LRRC26, LTF, MUC5B, MUC7, MYH9, OS9, P4HB, PAM, PSAP, SLPI, SPARCL1, TCN1, THBS1, TMSB4X, VIM

Column: NIHMS1647646-supplement-4.xlsx-Salivary_Gland_Specific-hgnc_symbol
Caption: been previously implicated in salivary gland development, disease, or cancer (Figure 3A; Table 1; **Table S4**)
Genes (96): ABCA13, ADGRG4, AGTR2, AMIGO3, AMY1A, AMY1C, ASB18, ATP5MGL, BPIFA1, BPIFA2, BPIFB2, BPIFB3, C6orf58, CDC20B, CHRNA7, CST1, CST2, CST4, CST5, CTCFL, DPPA4, EYS, FAM156B, GADL1, GPR82, H1-1, H1-5, H2AC13, H2AC19, H2AC21, H2BC13, H3C12, H3C14, H3C15, H4C11, H4C3, HHLA1, HRNR, HTN1, HTN3, HTR3B, IL1RAPL2, ITPRID1, LPO, MAGED4, MAGED4B, MROH9, MUC16, MUC19, NEBL, NUDT4B, NUTM2B, NUTM2G, NXPE2, ONECUT3, OPRM1, OPRPN, OR2C3, OR7D2, PATE2, PATE4, POTEC, POTEG, POTEM, PRB1, PRB3, PRB4, PRDM7, PRH2, PRR27, PSG6, REDIC1, RGPD5, RGPD6, RIMBP3C, RP1L1, RTL1, SERF1A, SHOX, SLC14A2, SLX1B, SMIM11, SMR3B, SPDYE2, SPINK9, STATH, TMC3, TMEM212, TMSB15B, TPH2, TRAPPC3L, TRIML2, UGT2B28, WFDC11, ZFP42, ZNF492

Column: NIHMS1647646-supplement-4.xlsx-TFs-gene
Caption: been previously implicated in salivary gland development, disease, or cancer (Figure 3A; Table 1; **Table S4**)
Genes (1006): ADNP, ADNP2, AEBP1, AEBP2, AHCTF1, AHDC1, AHR, AHRR, AKAP8, AKAP8L, AKNA, ALX4, ANKZF1, AR, ARHGAP35, ARID2, ARID3B, ARID5A, ARID5B, ARNT, ARNT2, ASCL2, ASH1L, ATF1, ATF2, ATF3, ATF4, ATF5, ATF6, ATF6B, ATF7, ATMIN, ATOH8, BACH1, BACH2, BARX2, BAZ2A, BAZ2B, BBX, BCL11A, BCL11B, BCL6, BCL6B, BHLHA15, BHLHE40, BHLHE41, BMAL1, BMAL2, BNC2, BPTF, BRF2, CAMTA1, CAMTA2, CARF, CASZ1, CC2D1A, CDC5L, CEBPA, CEBPB, CEBPD, CEBPG, CEBPZ, CENPB, CENPT, CGGBP1, CHAMP1, CHCHD3, CIC, CLOCK, CREB1, CREB3, CREB3L1, CREB3L2, CREB3L4, CREB5, CREBL2, CREBZF, CREM, CSRNP1, CSRNP2, CSRNP3, CTCF, CTCFL, CUX1, CXXC1, CXXC4, CXXC5, DBP, DEAF1, DMRTA1, DMTF1, DNMT1, DOT1L, DR1, DRAP1, DZIP1, E2F2, E2F3, E2F4, E2F5, E2F6, E4F1, EBF1, EBF2, EBF3, EBF4, EEA1, EGR1, EGR2, EGR3, EHF, ELF1, ELF2, ELF3, ELF4, ELF5, ELK1, ELK3, ELK4, EPAS1, ERF, ERG, ESR2, ESRRA, ESRRG, ETS1, ETS2, ETV1, ETV3, ETV5, ETV6, FBXL19, FEZF2, FLI1, FLYWCH1, FOS, FOSB, FOSL2, FOXA1, FOXC1, FOXF2, FOXJ2, FOXJ3, FOXK1, FOXK2, FOXM1, FOXN2, FOXN3, FOXO1, FOXO3, FOXO4, FOXP1, FOXP2, FOXP4, FOXQ1, GABPA, GATA3, GATAD2A, GATAD2B, GLI2, GLI3, GLI4, GLIS2, GLIS3, GLYR1, GMEB1, GMEB2, GPBP1, GPBP1L1, GRHL1, GRHL2, GTF2B, GTF2IRD1, GTF2IRD2, GTF2IRD2B, GTF3A, GZF1, HBP1, HES1, HES4, HEY1, HEYL, HIC1, HIC2, HIF1A, HIF3A, HINFP, HIVEP1, HIVEP2, HIVEP3, HLF, HMBOX1, HMG20A, HMG20B, HMGA1, HMGA2, HMGN3, HOXB13, HSF1, HSF2, HSF4, IKZF1, IKZF2, IKZF4, IKZF5, IRF1, IRF2, IRF3, IRF4, IRF6, IRF7, IRF8, IRF9, IRX1, IRX2, IRX3, IRX5, JAZF1, JDP2, JRK, JRKL, JUN, JUNB, JUND, KAT7, KCMF1, KDM2A, KDM2B, KDM5B, KIN, KLF10, KLF11, KLF12, KLF13, KLF15, KLF2, KLF3, KLF4, KLF5, KLF6, KLF7, KLF8, KLF9, KMT2A, L3MBTL1, L3MBTL3, L3MBTL4, LCOR, LCORL, LEF1, LHX4, LIN28A, LIN54, LMX1B, LTF, MAF, MAFB, MAFF, MAFG, MAFK, MAX, MAZ, MBD1, MBD2, MBD3, MBD4, MBD6, MBNL2, MECOM, MECP2, MEF2A, MEF2C, MEF2D, MEIS1, MEIS2, MEIS3, MEOX1, MEOX2, MGA, MITF, MLX, MLXIP, MNT, MSANTD4, MTF2, MXD1, MXD3, MXD4, MXI1, MYB, MYBL2, MYC, MYNN, MYRF, MYSM1, MZF1, NACC2, NCOA1, NCOA2, NCOA3, NFAT5, NFATC1, NFATC2, NFATC3, NFATC4, NFE2L1, NFE2L2, NFE2L3, NFIA, NFIB, NFIC, NFIL3, NFIX, NFKB1, NFKB2, NFX1, NFXL1, NFYA, NFYB, NFYC, NKRF, NKX2-3, NKX3-1, NPAS2, NPAS3, NR1D1, NR1D2, NR1H2, NR1H3, NR2C1, NR2C2, NR2F1, NR2F2, NR2F6, NR3C1, NR3C2, NR4A1, NR4A2, NR4A3, NR5A2, NR6A1, NRF1, ONECUT3, OSR1, OSR2, OVOL1, PA2G4, PATZ1, PAX8, PAX9, PBX1, PBX2, PBX3, PEG3, PGR, PHF20, PHF21A, PIN1, PITX1, PKNOX1, PKNOX2, PLAG1, PLAGL1, PLAGL2, PLSCR1, POGK, POU2AF1, POU2F1, POU5F1B, POU6F1, PPARA, PPARD, PPARG, PRDM1, PRDM10, PRDM15, PRDM2, PRDM4, PRDM5, PREB, PRMT3, PROX1, PROX2, PRR12, PRRX1, PURA, PURB, RARA, RARB, RARG, RBAK, RBCK1, RBPJ, REL, RELA, RELB, REPIN1, REST, RFX1, RFX3, RFX5, RFX7, RLF, RORA, RORC, RREB1, RUNX1, RUNX2, RXRA, SAFB, SALL2, SATB1, SATB2, SCMH1, SCML4, SETBP1, SETDB1, SETDB2, SGSM2, SHOX, SHOX2, SIX1, SIX2, SIX4, SIX5, SKI, SKIL, SLC2A4RG, SMAD1, SMAD3, SMAD4, SMAD5, SMAD9, SMYD3, SNAI2, SNAPC4, SON, SOX10, SOX11, SOX12, SOX13, SOX2, SOX4, SOX5, SOX6, SOX7, SOX8, SOX9, SP1, SP100, SP110, SP140L, SP3, SP4, SP8, SPDEF, SPEN, SRCAP, SREBF1, SREBF2, SRF, STAT1, STAT2, STAT3, STAT5A, STAT5B, STAT6, TBP, TBPL1, TBX15, TBX18, TBX19, TBX2, TBX3, TCF12, TCF20, TCF3, TCF4, TCF7, TCF7L1, TCF7L2, TCFL5, TEAD1, TEAD2, TEAD3, TEF, TERF1, TERF2, TET1, TET2, TET3, TFAP2A, TFAP2B, TFAP2C, TFAP4, TFCP2, TFCP2L1, TFDP1, TFDP2, TFE3, TFEB, TGIF1, TGIF2, THAP11, THAP2, THAP3, THAP4, THAP5, THAP6, THAP7, THAP9, THRA, THRB, THYN1, TIGD1, TIGD2, TIGD5, TIGD6, TIGD7, TLX1, TMF1, TOPORS, TP53, TP63, TP73, TRAFD1, TRERF1, TRPS1, TSC22D1, TSHZ1, TSHZ2, TSHZ3, TTF1, UBP1, USF1, USF2, VEZF1, WIZ, XBP1, XPA, YBX1, YBX3, YY1, ZBED1, ZBED11, ZBED3, ZBED4, ZBED5, ZBED6, ZBTB1, ZBTB10, ZBTB11, ZBTB14, ZBTB16, ZBTB17, ZBTB18, ZBTB2, ZBTB20, ZBTB21, ZBTB24, ZBTB25, ZBTB26, ZBTB3, ZBTB33, ZBTB34, ZBTB35, ZBTB38, ZBTB39, ZBTB4, ZBTB40, ZBTB41, ZBTB42, ZBTB43, ZBTB44, ZBTB46, ZBTB47, ZBTB48, ZBTB5, ZBTB6, ZBTB7A, ZBTB7B, ZBTB7C, ZBTB8A, ZC3H8, ZEB1, ZEB2, ZFAT, ZFHX3, ZFHX4, ZFP1, ZFP14, ZFP28, ZFP3, ZFP30, ZFP37, ZFP41, ZFP42, ZFP62, ZFP64, ZFP82, ZFP90, ZFP91, ZFPM1, ZFPM2, ZFTA, ZFX, ZFY, ZGPAT, ZHX1, ZHX2, ZHX3, ZIK1, ZKSCAN1, ZKSCAN2, ZKSCAN5, ZKSCAN7, ZKSCAN8, ZMAT1, ZNF10, ZNF100, ZNF101, ZNF107, ZNF112, ZNF12, ZNF121, ZNF124, ZNF132, ZNF133, ZNF134, ZNF135, ZNF136, ZNF138, ZNF14, ZNF140, ZNF141, ZNF142, ZNF143, ZNF146, ZNF148, ZNF154, ZNF16, ZNF160, ZNF169, ZNF17, ZNF175, ZNF177, ZNF18, ZNF180, ZNF181, ZNF182, ZNF184, ZNF189, ZNF19, ZNF195, ZNF197, ZNF200, ZNF202, ZNF205, ZNF207, ZNF208, ZNF211, ZNF212, ZNF213, ZNF217, ZNF219, ZNF22, ZNF224, ZNF226, ZNF227, ZNF23, ZNF232, ZNF233, ZNF234, ZNF235, ZNF236, ZNF24, ZNF248, ZNF25, ZNF250, ZNF251, ZNF253, ZNF254, ZNF26, ZNF260, ZNF263, ZNF264, ZNF266, ZNF267, ZNF268, ZNF273, ZNF274, ZNF275, ZNF276, ZNF277, ZNF28, ZNF280C, ZNF280D, ZNF281, ZNF282, ZNF283, ZNF285, ZNF287, ZNF292, ZNF3, ZNF30, ZNF300, ZNF302, ZNF304, ZNF316, ZNF317, ZNF318, ZNF319, ZNF32, ZNF320, ZNF322, ZNF324, ZNF326, ZNF329, ZNF331, ZNF333, ZNF334, ZNF335, ZNF337, ZNF33A, ZNF33B, ZNF341, ZNF343, ZNF345, ZNF346, ZNF347, ZNF35, ZNF350, ZNF354A, ZNF354B, ZNF354C, ZNF358, ZNF362, ZNF365, ZNF367, ZNF37A, ZNF382, ZNF383, ZNF384, ZNF385D, ZNF391, ZNF394, ZNF395, ZNF397, ZNF398, ZNF407, ZNF41, ZNF410, ZNF415, ZNF417, ZNF418, ZNF419, ZNF420, ZNF423, ZNF426, ZNF428, ZNF429, ZNF430, ZNF431, ZNF432, ZNF433, ZNF436, ZNF438, ZNF439, ZNF44, ZNF440, ZNF441, ZNF443, ZNF444, ZNF445, ZNF446, ZNF449, ZNF45, ZNF451, ZNF460, ZNF461, ZNF462, ZNF468, ZNF469, ZNF470, ZNF471, ZNF473, ZNF48, ZNF480, ZNF483, ZNF484, ZNF485, ZNF490, ZNF492, ZNF493, ZNF496, ZNF497, ZNF500, ZNF501, ZNF502, ZNF503, ZNF506, ZNF507, ZNF510, ZNF511, ZNF512, ZNF512B, ZNF513, ZNF514, ZNF516, ZNF517, ZNF518B, ZNF521, ZNF524, ZNF525, ZNF526, ZNF527, ZNF528, ZNF529, ZNF532, ZNF543, ZNF544, ZNF546, ZNF548, ZNF549, ZNF550, ZNF551, ZNF552, ZNF554, ZNF555, ZNF557, ZNF558, ZNF559, ZNF561, ZNF562, ZNF563, ZNF564, ZNF565, ZNF566, ZNF567, ZNF568, ZNF571, ZNF573, ZNF574, ZNF576, ZNF577, ZNF580, ZNF584, ZNF585A, ZNF585B, ZNF586, ZNF587, ZNF587B, ZNF589, ZNF592, ZNF594, ZNF596, ZNF598, ZNF605, ZNF606, ZNF607, ZNF608, ZNF609, ZNF611, ZNF614, ZNF615, ZNF616, ZNF618, ZNF619, ZNF620, ZNF621, ZNF623, ZNF624, ZNF625, ZNF627, ZNF629, ZNF630, ZNF639, ZNF641, ZNF644, ZNF646, ZNF649, ZNF652, ZNF654, ZNF655, ZNF66, ZNF660, ZNF662, ZNF664, ZNF667, ZNF671, ZNF672, ZNF674, ZNF675, ZNF677, ZNF678, ZNF680, ZNF681, ZNF682, ZNF687, ZNF688, ZNF689, ZNF69, ZNF692, ZNF696, ZNF697, ZNF699, ZNF7, ZNF70, ZNF700, ZNF701, ZNF703, ZNF704, ZNF706, ZNF708, ZNF709, ZNF71, ZNF710, ZNF711, ZNF713, ZNF717, ZNF721, ZNF726, ZNF736, ZNF737, ZNF74, ZNF740, ZNF746, ZNF747, ZNF749, ZNF750, ZNF75A, ZNF75D, ZNF76, ZNF761, ZNF764, ZNF765, ZNF766, ZNF768, ZNF770, ZNF771, ZNF772, ZNF773, ZNF774, ZNF775, ZNF776, ZNF777, ZNF778, ZNF780A, ZNF780B, ZNF782, ZNF783, ZNF785, ZNF786, ZNF787, ZNF789, ZNF790, ZNF791, ZNF792, ZNF793, ZNF799, ZNF800, ZNF805, ZNF808, ZNF81, ZNF813, ZNF814, ZNF816, ZNF821, ZNF823, ZNF827, ZNF829, ZNF83, ZNF830, ZNF836, ZNF84, ZNF841, ZNF844, ZNF845, ZNF846, ZNF85, ZNF853, ZNF865, ZNF875, ZNF880, ZNF891, ZNF90, ZNF91, ZNF92, ZNF93, ZSCAN12, ZSCAN18, ZSCAN2, ZSCAN21, ZSCAN22, ZSCAN23, ZSCAN25, ZSCAN29, ZSCAN30, ZSCAN31, ZSCAN32, ZSCAN9, ZUP1, ZXDA, ZXDB, ZXDC, ZZZ3

Column: NIHMS1647646-supplement-4.xlsx-TFs-hgnc_symbol
Caption: been previously implicated in salivary gland development, disease, or cancer (Figure 3A; Table 1; **Table S4**)
Genes (1018): ADNP, ADNP2, AEBP1, AEBP2, AHCTF1, AHDC1, AHR, AHRR, AKAP8, AKAP8L, AKNA, ALX4, ANKZF1, AR, ARHGAP35, ARID2, ARID3B, ARID5A, ARID5B, ARNT, ARNT2, ASCL2, ASH1L, ATF1, ATF2, ATF3, ATF4, ATF5, ATF6, ATF6B, ATF7, ATMIN, ATOH8, BACH1, BACH2, BARX2, BAZ2A, BAZ2B, BBX, BCL11A, BCL11B, BCL6, BCL6B, BHLHA15, BHLHE40, BHLHE41, BMAL1, BMAL2, BNC2, BPTF, BRF2, CAMTA1, CAMTA2, CARF, CASZ1, CC2D1A, CDC5L, CEBPA, CEBPB, CEBPD, CEBPG, CEBPZ, CENPB, CENPT, CGGBP1, CHAMP1, CHCHD3, CIC, CLOCK, CREB1, CREB3, CREB3L1, CREB3L2, CREB3L4, CREB5, CREBL2, CREBZF, CREM, CSRNP1, CSRNP2, CSRNP3, CTCF, CTCFL, CUX1, CXXC1, CXXC4, CXXC5, DACH1, DBP, DEAF1, DMRTA1, DMTF1, DNMT1, DOT1L, DR1, DRAP1, DZIP1, E2F2, E2F3, E2F4, E2F5, E2F6, E4F1, EBF1, EBF2, EBF3, EBF4, EEA1, EGR1, EGR2, EGR3, EHF, ELF1, ELF2, ELF3, ELF4, ELF5, ELK1, ELK3, ELK4, EPAS1, ERF, ERG, ESR2, ESRRA, ESRRG, ETS1, ETS2, ETV1, ETV3, ETV5, ETV6, FBXL19, FEZF2, FLI1, FLYWCH1, FOS, FOSB, FOSL2, FOXA1, FOXC1, FOXF2, FOXJ2, FOXJ3, FOXK1, FOXK2, FOXM1, FOXN2, FOXN3, FOXO1, FOXO3, FOXO4, FOXP1, FOXP2, FOXP4, FOXQ1, GABPA, GATA3, GATAD2A, GATAD2B, GLI2, GLI3, GLI4, GLIS2, GLIS3, GLYR1, GMEB1, GMEB2, GPBP1, GPBP1L1, GRHL1, GRHL2, GTF2B, GTF2I, GTF2IRD1, GTF2IRD2, GTF2IRD2B, GTF3A, GZF1, HBP1, HES1, HES4, HEY1, HEYL, HIC1, HIC2, HIF1A, HIF3A, HINFP, HIVEP1, HIVEP2, HIVEP3, HLF, HMBOX1, HMG20A, HMG20B, HMGA1, HMGA2, HMGN3, HOMEZ, HOXB13, HSF1, HSF2, HSF4, IKZF1, IKZF2, IKZF4, IKZF5, IRF1, IRF2, IRF3, IRF4, IRF6, IRF7, IRF8, IRF9, IRX1, IRX2, IRX3, IRX5, JAZF1, JDP2, JRK, JRKL, JUN, JUNB, JUND, KAT7, KCMF1, KDM2A, KDM2B, KDM5B, KIN, KLF10, KLF11, KLF12, KLF13, KLF15, KLF2, KLF3, KLF4, KLF5, KLF6, KLF7, KLF8, KLF9, KMT2A, L3MBTL1, L3MBTL3, L3MBTL4, LCOR, LCORL, LEF1, LHX4, LIN28A, LIN54, LMX1B, LTF, MAF, MAFB, MAFF, MAFG, MAFK, MAX, MAZ, MBD1, MBD2, MBD3, MBD4, MBD6, MBNL2, MECOM, MECP2, MEF2A, MEF2C, MEF2D, MEIS1, MEIS2, MEIS3, MEOX1, MEOX2, MGA, MITF, MLX, MLXIP, MNT, MSANTD4, MTF2, MXD1, MXD3, MXD4, MXI1, MYB, MYBL2, MYC, MYNN, MYRF, MYSM1, MZF1, NACC2, NCOA1, NCOA2, NCOA3, NFAT5, NFATC1, NFATC2, NFATC3, NFATC4, NFE2L1, NFE2L2, NFE2L3, NFIA, NFIB, NFIC, NFIL3, NFIX, NFKB1, NFKB2, NFX1, NFXL1, NFYA, NFYB, NFYC, NKRF, NKX2-3, NKX3-1, NPAS2, NPAS3, NR1D1, NR1D2, NR1H2, NR1H3, NR2C1, NR2C2, NR2F1, NR2F2, NR2F6, NR3C1, NR3C2, NR4A1, NR4A2, NR4A3, NR5A2, NR6A1, NRF1, ONECUT3, OSR1, OSR2, OVOL1, PA2G4, PATZ1, PAX8, PAX9, PBX1, PBX2, PBX3, PCGF2, PEG3, PGR, PHF1, PHF20, PHF21A, PIN1, PITX1, PKNOX1, PKNOX2, PLAG1, PLAGL1, PLAGL2, PLSCR1, POGK, POU2AF1, POU2F1, POU5F1B, POU6F1, PPARA, PPARD, PPARG, PRDM1, PRDM10, PRDM15, PRDM2, PRDM4, PRDM5, PREB, PRMT3, PROX1, PROX2, PRR12, PRRX1, PURA, PURB, RARA, RARB, RARG, RBAK, RBCK1, RBPJ, REL, RELA, RELB, REPIN1, REST, RFX1, RFX3, RFX5, RFX7, RLF, RORA, RORC, RREB1, RUNX1, RUNX2, RXRA, RXRB, SAFB, SALL2, SATB1, SATB2, SCMH1, SCML4, SETBP1, SETDB1, SETDB2, SGSM2, SHOX, SHOX2, SIX1, SIX2, SIX4, SIX5, SKI, SKIL, SLC2A4RG, SMAD1, SMAD3, SMAD4, SMAD5, SMAD9, SMYD3, SNAI2, SNAPC4, SON, SOX10, SOX11, SOX12, SOX13, SOX2, SOX4, SOX5, SOX6, SOX7, SOX8, SOX9, SP1, SP100, SP110, SP140L, SP3, SP4, SP8, SPDEF, SPEN, SRCAP, SREBF1, SREBF2, SRF, STAT1, STAT2, STAT3, STAT5A, STAT5B, STAT6, TBP, TBPL1, TBX15, TBX18, TBX19, TBX2, TBX3, TCF12, TCF20, TCF3, TCF4, TCF7, TCF7L1, TCF7L2, TCFL5, TEAD1, TEAD2, TEAD3, TEF, TERF1, TERF2, TET1, TET2, TET3, TFAP2A, TFAP2B, TFAP2C, TFAP4, TFCP2, TFCP2L1, TFDP1, TFDP2, TFE3, TFEB, TGIF1, TGIF2, THAP11, THAP2, THAP3, THAP4, THAP5, THAP6, THAP7, THAP9, THRA, THRB, THYN1, TIGD1, TIGD2, TIGD5, TIGD6, TIGD7, TLX1, TMF1, TOPORS, TP53, TP63, TP73, TRAFD1, TRERF1, TRPS1, TSC22D1, TSHZ1, TSHZ2, TSHZ3, TTF1, UBP1, USF1, USF2, VEZF1, WIZ, XBP1, XPA, YBX1, YBX3, YY1, ZBED1, ZBED11, ZBED3, ZBED4, ZBED5, ZBED6, ZBTB1, ZBTB10, ZBTB11, ZBTB14, ZBTB16, ZBTB17, ZBTB18, ZBTB2, ZBTB20, ZBTB21, ZBTB24, ZBTB25, ZBTB26, ZBTB3, ZBTB33, ZBTB34, ZBTB35, ZBTB38, ZBTB39, ZBTB4, ZBTB40, ZBTB41, ZBTB42, ZBTB43, ZBTB44, ZBTB46, ZBTB47, ZBTB48, ZBTB5, ZBTB6, ZBTB7A, ZBTB7B, ZBTB7C, ZBTB8A, ZC3H8, ZEB1, ZEB2, ZFAT, ZFHX3, ZFHX4, ZFP1, ZFP14, ZFP28, ZFP3, ZFP30, ZFP37, ZFP41, ZFP42, ZFP62, ZFP64, ZFP82, ZFP90, ZFP91, ZFPM1, ZFPM2, ZFTA, ZFX, ZFY, ZGPAT, ZHX1, ZHX2, ZHX3, ZIK1, ZKSCAN1, ZKSCAN2, ZKSCAN5, ZKSCAN7, ZKSCAN8, ZMAT1, ZNF10, ZNF100, ZNF101, ZNF107, ZNF112, ZNF117, ZNF12, ZNF121, ZNF124, ZNF132, ZNF133, ZNF134, ZNF135, ZNF136, ZNF138, ZNF14, ZNF140, ZNF141, ZNF142, ZNF143, ZNF146, ZNF148, ZNF154, ZNF16, ZNF160, ZNF169, ZNF17, ZNF175, ZNF177, ZNF18, ZNF180, ZNF181, ZNF182, ZNF184, ZNF189, ZNF19, ZNF195, ZNF197, ZNF2, ZNF200, ZNF202, ZNF205, ZNF207, ZNF208, ZNF211, ZNF212, ZNF213, ZNF217, ZNF219, ZNF22, ZNF224, ZNF226, ZNF227, ZNF229, ZNF23, ZNF232, ZNF233, ZNF234, ZNF235, ZNF236, ZNF24, ZNF248, ZNF25, ZNF250, ZNF251, ZNF253, ZNF254, ZNF26, ZNF260, ZNF263, ZNF264, ZNF266, ZNF267, ZNF268, ZNF273, ZNF274, ZNF275, ZNF276, ZNF277, ZNF28, ZNF280C, ZNF280D, ZNF281, ZNF282, ZNF283, ZNF285, ZNF287, ZNF292, ZNF3, ZNF30, ZNF300, ZNF302, ZNF304, ZNF316, ZNF317, ZNF318, ZNF319, ZNF32, ZNF320, ZNF322, ZNF324, ZNF326, ZNF329, ZNF331, ZNF333, ZNF334, ZNF335, ZNF337, ZNF33A, ZNF33B, ZNF341, ZNF343, ZNF345, ZNF346, ZNF347, ZNF35, ZNF350, ZNF354A, ZNF354B, ZNF354C, ZNF358, ZNF362, ZNF365, ZNF367, ZNF37A, ZNF382, ZNF383, ZNF384, ZNF385D, ZNF391, ZNF394, ZNF395, ZNF397, ZNF398, ZNF407, ZNF41, ZNF410, ZNF415, ZNF417, ZNF418, ZNF419, ZNF420, ZNF423, ZNF426, ZNF428, ZNF429, ZNF430, ZNF431, ZNF432, ZNF433, ZNF436, ZNF438, ZNF439, ZNF44, ZNF440, ZNF441, ZNF443, ZNF444, ZNF445, ZNF446, ZNF449, ZNF45, ZNF451, ZNF460, ZNF461, ZNF462, ZNF468, ZNF469, ZNF470, ZNF471, ZNF473, ZNF48, ZNF480, ZNF483, ZNF484, ZNF485, ZNF490, ZNF492, ZNF493, ZNF496, ZNF497, ZNF500, ZNF501, ZNF502, ZNF503, ZNF506, ZNF507, ZNF510, ZNF511, ZNF512, ZNF512B, ZNF513, ZNF514, ZNF516, ZNF517, ZNF518B, ZNF521, ZNF524, ZNF525, ZNF526, ZNF527, ZNF528, ZNF529, ZNF532, ZNF543, ZNF544, ZNF546, ZNF548, ZNF549, ZNF550, ZNF551, ZNF552, ZNF554, ZNF555, ZNF557, ZNF558, ZNF559, ZNF561, ZNF562, ZNF563, ZNF564, ZNF565, ZNF566, ZNF567, ZNF568, ZNF571, ZNF573, ZNF574, ZNF576, ZNF577, ZNF580, ZNF584, ZNF585A, ZNF585B, ZNF586, ZNF587, ZNF587B, ZNF589, ZNF592, ZNF594, ZNF595, ZNF596, ZNF598, ZNF605, ZNF606, ZNF607, ZNF608, ZNF609, ZNF611, ZNF614, ZNF615, ZNF616, ZNF618, ZNF619, ZNF620, ZNF621, ZNF623, ZNF624, ZNF625, ZNF627, ZNF629, ZNF630, ZNF639, ZNF641, ZNF644, ZNF646, ZNF649, ZNF652, ZNF654, ZNF655, ZNF658, ZNF66, ZNF660, ZNF662, ZNF664, ZNF667, ZNF670, ZNF671, ZNF672, ZNF674, ZNF675, ZNF677, ZNF678, ZNF680, ZNF681, ZNF682, ZNF687, ZNF688, ZNF689, ZNF69, ZNF692, ZNF696, ZNF697, ZNF699, ZNF7, ZNF70, ZNF700, ZNF701, ZNF703, ZNF704, ZNF706, ZNF708, ZNF709, ZNF71, ZNF710, ZNF711, ZNF713, ZNF717, ZNF721, ZNF726, ZNF736, ZNF737, ZNF74, ZNF740, ZNF746, ZNF747, ZNF749, ZNF750, ZNF75A, ZNF75D, ZNF76, ZNF761, ZNF764, ZNF765, ZNF766, ZNF768, ZNF770, ZNF771, ZNF772, ZNF773, ZNF774, ZNF775, ZNF776, ZNF777, ZNF778, ZNF780A, ZNF780B, ZNF782, ZNF783, ZNF785, ZNF786, ZNF787, ZNF789, ZNF790, ZNF791, ZNF792, ZNF793, ZNF799, ZNF800, ZNF805, ZNF808, ZNF81, ZNF813, ZNF814, ZNF816, ZNF821, ZNF823, ZNF827, ZNF829, ZNF83, ZNF830, ZNF836, ZNF84, ZNF841, ZNF844, ZNF845, ZNF846, ZNF85, ZNF853, ZNF865, ZNF875, ZNF880, ZNF891, ZNF90, ZNF91, ZNF92, ZNF93, ZSCAN12, ZSCAN18, ZSCAN2, ZSCAN21, ZSCAN22, ZSCAN23, ZSCAN25, ZSCAN29, ZSCAN30, ZSCAN31, ZSCAN32, ZSCAN9, ZUP1, ZXDA, ZXDB, ZXDC, ZZZ3

Column: NIHMS1647646-supplement-4.xlsx-Glycosylation_related-gene; NIHMS1647646-supplement-4.xlsx-Glycosylation_related-hgnc_symbol
Caption: been previously implicated in salivary gland development, disease, or cancer (Figure 3A; Table 1; **Table S4**)
Genes (240): A4GNT, ABCA2, ACER2, ALG1, ALG10, ALG10B, ALG11, ALG12, ALG13, ALG14, ALG1L2, ALG2, ALG3, ALG5, ALG6, ALG8, ALG9, AQP11, ARFGEF1, ASGR1, ASGR2, B3GALNT1, B3GALNT2, B3GALT1, B3GALT2, B3GALT4, B3GALT5, B3GALT6, B3GAT1, B3GAT2, B3GAT3, B3GNT2, B3GNT3, B3GNT4, B3GNT5, B3GNT6, B3GNT7, B3GNT8, B3GNT9, B4GALNT2, B4GALT1, B4GALT2, B4GALT3, B4GALT4, B4GALT5, B4GALT7, C1GALT1, C1GALT1C1, CHP1, CHST4, COG3, COG7, DAD1, DDOST, DERL3, DHDDS, DOLK, DOLPP1, DPAGT1, DPM1, DPM2, DPM3, DPY19L1, DPY19L2, DPY19L3, DPY19L4, EDEM3, ENTPD5, EOGT, EXT1, EXT2, EXTL1, EXTL2, EXTL3, FKRP, FKTN, FUT1, FUT2, FUT3, FUT4, FUT5, FUT6, FUT7, FUT8, FUT9, GAL3ST1, GALNT1, GALNT10, GALNT11, GALNT12, GALNT13, GALNT14, GALNT15, GALNT16, GALNT18, GALNT2, GALNT3, GALNT4, GALNT5, GALNT6, GALNT7, GALNT8, GALNT9, GALNTL5, GALNTL6, GBGT1, GCNT1, GCNT2, GCNT3, GCNT4, GCNT7, GFPT1, GFPT2, GGTA1, GOLGA2, GORASP1, GXYLT1, GXYLT2, IL15, KRTCAP2, LFNG, LMAN1, LMF1, MAGT1, MAN1A1, MAN1A2, MAN1B1, MAN1C1, MAN2A1, MAN2A2, MCFD2, MFNG, MGAT1, MGAT2, MGAT3, MGAT4A, MGAT4B, MGAT4C, MGAT5, MGAT5B, MOGS, MPDU1, MPI, MT3, MUC1, MUC12, MUC13, MUC15, MUC16, MUC17, MUC19, MUC2, MUC20, MUC21, MUC3A, MUC4, MUC5AC, MUC5B, MUC6, MUC7, MUCL1, MVD, NAGPA, NPC1, NUDT14, NUS1, OGT, OST4, OSTC, PGM3, PLOD1, PLOD2, PLOD3, PMM1, PMM2, POFUT1, POFUT2, POFUT3, POFUT4, POGLUT1, POMGNT1, POMGNT2, POMK, POMT1, POMT2, PSEN1, RAMP1, RFNG, RPN1, RPN2, SDF2, SDF2L1, SERP1, SERP2, SLC35C1, SLC35H1, SLC39A8, SLC51B, SRD5A3, ST3GAL1, ST3GAL2, ST3GAL3, ST3GAL4, ST3GAL5, ST3GAL6, ST6GAL1, ST6GAL2, ST6GALNAC1, ST6GALNAC2, ST6GALNAC3, ST6GALNAC4, ST6GALNAC5, ST6GALNAC6, ST8SIA1, ST8SIA2, ST8SIA3, ST8SIA4, ST8SIA5, ST8SIA6, STT3A, STT3B, TET1, TET2, TET3, TMEM165, TMEM258, TMEM59, TMTC1, TMTC2, TMTC3, TMTC4, TRAK1, TRAK2, TRIP11, TUSC3, UBE2J1, UGGT1, UGGT2, VEGFB, XXYLT1
